Paper: PMC13677211
Gene lists read by software from the paper's tables and supplementary files (Rummagene). Names were converted to human gene symbols, whatever the organism studied; row order is not kept.

Column: JNE-38-e70296-s005.docx-0-Gene
Genes (25): ERBB2, FANCA, FBXW7, NOTCH1, PREX2, KMT2C, ARID1A, BRAF, NF1, TSC2, BRCA2, TP73, EP300, RB1, ATRX, APC, ESR1, KRAS, SMAD4, TP53, KMT2D, AMER1, SMARCA4, PIK3CA, CTNNB1

Column: JNE-38-e70296-s006.xlsx-1006-Gene_refGene
Genes (22): HSP90AA1, IGF1R, APC, EMSY, EP400, DYRK1B, NF1, TP53, MST1, MTOR, BCOR, KMT2D, AXIN1, FBXW7, AMER1, JAK3, GPC5, EPHB1, SMARCA4, KRAS, ERBB3, CIC

Column: JNE-38-e70296-s006.xlsx-1007-Gene_refGene
Genes (24): MTOR, XPC, HNF1A, EPHB1, MAP3K5, CIC, FLT4, TGFBR2, TP53, CARD11, RICTOR, CTNNB1, KIT, ALK, APC, KMT2A, EP400, FGFR2, NRAS, KDM5A, CKS1B, PREX2, ERBB4, ACVR2A

Column: JNE-38-e70296-s006.xlsx-1008-Gene_refGene
Genes (28): NF1, CIC, GPC5, MAP3K13, TSC1, GATA2, NTRK3, BRAF, FGFR1, FBXW7, HNF1A, PRKCI, SHC1, MST1, BLM, KMT2C, TP53, MAP4K4, KMT2D, APC, CBL, RICTOR, ERBB3, BCL6, ERBB2, NTRK2, PRDM9, MAP3K7

Column: JNE-38-e70296-s006.xlsx-1009-Gene_refGene
Genes (36): ROS1, CIC, MAFA, BRAF, NOTCH2, RAF1, NOTCH4, TP53, RAC1, ZRSR2, PTCH1, NPM1, ZNF217, BRIP1, USP9X, PREX2, MTOR, PRG4, MED12, CHEK2, SMARCA4, MYC, EPHA6, KMT2C, RUNX1, CD79B, CDC6, FLT3, ERCC3, DAXX, SLIT2, ERBB4, RET, MITF, NTRK1, CHD1

Column: JNE-38-e70296-s006.xlsx-1016-Gene_refGene
Genes (5): TP53, CTNNB1, MAPK10, EPHA6, GUCY1A2

Column: JNE-38-e70296-s006.xlsx-1023-Gene_refGene
Genes (29): AMER1, CCND1, INSR, ARID1A, HSP90AB1, ALK, GPC5, KMT2D, KDR, FANCA, EZH2, TP53, KDM5A, ZNF217, COL22A1, FANCD2, NTRK3, TSC2, CREBBP, KMT2A, RARA, APC, NOTCH2, EP400, DNMT3A, NSD3, ERBB4, MAP2K1, NF1

Column: JNE-38-e70296-s006.xlsx-1025-Gene_refGene
Genes (8): APC, ABL2, KRAS, PIK3CA, NTRK1, TP53, NOTCH1, PIK3R2

Column: JNE-38-e70296-s006.xlsx-1030-Gene_refGene
Genes (12): PDGFRA, ARID2, CTNNB1, MYO3A, NF1, MAP2K4, MAP3K3, CDKN1B, EPHB1, ERCC3, PDGFRB, YWHAZ

Column: JNE-38-e70296-s006.xlsx-1045-Gene_refGene
Genes (7): PREX2, ATM, KMT2A, BRAF, MTOR, RPTOR, ATR

Column: JNE-38-e70296-s006.xlsx-1048-Gene_refGene
Genes (9): HNF1A, FH, NF1, RET, NOTCH1, PTPN11, USP9X, BRAF, TP53

Column: JNE-38-e70296-s006.xlsx-1052-Gene_refGene
Genes (142): NCOA2, TP63, GABRG1, KAT6B, BCOR, MAP2K7, FGFR3, ABL1, ERBB4, FOXP4, HNF1A, SPOP, NOTCH1, BUB1B, PLCG1, MAP2K5, PIK3R2, PTCH1, GATA3, FBXW7, CDH2, ZNF217, PDGFRA, PIK3CG, ROBO1, GRID1, AMER1, MED29, NF1, CDKN2C, IL7R, IGF1R, EPHA7, KMT2A, GPC5, BCL2, TSHR, BRAF, PREX2, USP9X, CARD11, SF3B1, FLT1, ARID1B, NTRK1, FGFR4, BLM, NTRK2, ARID1A, RARA, ZRSR2, KMT2D, FLT4, MAP3K4, CKS1B, SUFU, BRIP1, DICER1, NTRK3, EP400, RNF43, MAP3K5, RAC1, ROBO2, FH, AR, SETD2, CHEK1, MAP3K1, AURKA, FLT3, BCL2L2, PDGFRB, MSH6, CDH20, SMURF1, TNFAIP3, JAK3, NOTCH2, JAK2, MAPK7, EPHB4, JUN, NCOA3, ERCC4, HSP90AB1, MRAS, IGF2R, EGFR, ELK3, FOXL2, KMT2C, EPHA6, JAK1, ATRX, ROS1, MAFA, ERCC3, TSC2, DDX11, ATR, LTK, GAB2, NOTCH4, RUNX1, KDM5A, NSD3, SRC, COL22A1, EP300, RICTOR, GUCY1A2, NOTCH3, MYO3A, BRCA2, TP73, MST1, AKT2, ALK, FGFR1, SMARCA4, NPM1, RPTOR, PBRM1, YWHAZ, TP53, FANCG, DNMT3A, DDR2, RAF1, BPTF, EPHB1, EMSY, CDK12, ABL2, ACVR2A, MAP3K11, ASXL1, SMAD3, PIK3R1, CREBBP, MET

Column: JNE-38-e70296-s006.xlsx-1056-Gene_refGene
Genes (14): NF1, MYCL, BRCA2, RET, HSP90AA1, KMT2C, PTCH2, SMO, KMT2D, EP400, MYO3A, CDH5, RAC1, MED13

Column: JNE-38-e70296-s006.xlsx-1059-Gene_refGene
Genes (22): CREBBP, TP53, HSP90AB1, BPTF, ALK, INSR, ASXL1, RB1, KDR, EP400, NF1, CARD11, RET, CBL, KDM5C, NOTCH1, CKS1B, KIT, BRAF, FLT1, KDM5A, APC

Column: JNE-38-e70296-s006.xlsx-1060-Gene_refGene
Genes (19): BRAF, PTCH1, PARP10, KMT2C, NOTCH3, PHLPP2, GATA3, NF1, HNF1A, ABL1, KRAS, MTOR, HSP90AA1, RICTOR, CKS1B, TP53, AMER1, PIK3R2, MITF

Column: JNE-38-e70296-s006.xlsx-1061-Gene_refGene
Genes (6): NF1, IGF2R, CREBBP, APC, INSR, ABL1

Column: JNE-38-e70296-s006.xlsx-1063-Gene_refGene
Genes (20): NF1, TP53, CHEK2, EP300, NRAS, HSP90AB1, HSP90AA1, FLT1, PTCH1, MAP4K4, DDR2, FGFR1, KMT2C, SMURF1, ABL2, GPC5, APC, SFTPA1, PIK3R2, IKBKE

Column: JNE-38-e70296-s006.xlsx-8005-Gene_refGene
Genes (15): JAK3, LTK, ACVR2A, APC, ABL1, MAPK9, FGFR1, KIT, RB1, FANCA, KMT2A, BRAF, ARID1A, SMO, ERBB4

Column: JNE-38-e70296-s006.xlsx-8023-Gene_refGene
Genes (6): FBXW7, ROS1, TP53, ASXL1, APC, NCOA3

Column: JNE-38-e70296-s006.xlsx-8039-Gene_refGene
Genes (9): FH, PIK3CG, ROBO1, BPTF, CDH20, ATM, BRAF, HNF1A, EPHA3

Column: JNE-38-e70296-s006.xlsx-8040-Gene_refGene
Genes (15): ATRX, PTPN11, NF1, ERCC5, TP53, AURKA, SETD2, APC, GPC5, ERBB3, ERCC4, HSP90AB1, RAF1, NOTCH1, BPTF

Column: JNE-38-e70296-s006.xlsx-8064-Gene_refGene
Genes (22): GATA3, ASXL1, HNF1A, NCOA2, EP300, ARID2, RSPO2, BPTF, COL22A1, APC, FANCE, PAX9, MPL, FBXW7, NF1, RB1, KMT2C, NOTCH3, MAP4K4, KMT2D, KRAS, EPHB1

Column: JNE-38-e70296-s006.xlsx-8068-Gene_refGene
Genes (16): ARID1A, USP9X, KMT2D, APC, EP300, COL22A1, ROBO1, BPTF, MED13, EP400, ERBB3, NOTCH1, TOP1, ROBO2, PRG4, TGFBR2

Column: JNE-38-e70296-s006.xlsx-8090-Gene_refGene
Genes (18): FOXL2, FBXW7, KDM5A, FOXA1, KRAS, APC, JAK1, INSR, CCN3, MED12, RET, RPTOR, ROBO2, PREX2, XPC, ALK, TP53, RSPO2

Column: JNE-38-e70296-s006.xlsx-8097-Gene_refGene
Genes (6): MPL, APC, SMARCA4, MAP3K9, NOTCH1, MAP3K4

Column: JNE-38-e70296-s006.xlsx-8102-Gene_refGene
Genes (16): BRCA2, ACVR2A, TSC2, ZNF217, FLT4, STK11, ATM, KRAS, ABL2, KDR, FANCF, FLT1, MSH2, RICTOR, RET, ERCC2

Column: JNE-38-e70296-s006.xlsx-9010-Gene_refGene
Genes (32): ARID2, FAS, MAP3K14, ATR, IGF1R, PIK3R1, JAK1, MAP3K11, MED12, KMT2C, MSH2, EPHA6, NCOA2, FGFR1, ABL1, ADGRA2, CASP8, INHBA, RAB25, BRAF, AMER1, BPTF, BUB1B, TP53, FGFR4, KMT2A, KEAP1, PIK3C3, FANCG, RB1, BRCA2, EPHA3

Column: JNE-38-e70296-s006.xlsx-9047-Gene_refGene
Genes (7): CREBBP, TSC2, TP53, GRID1, FBXW7, GUCY1A2, APC

Column: JNE-38-e70296-s006.xlsx-9066-Gene_refGene
Genes (14): FBXW7, ATRX, DDX3X, CASP8, MRAS, KMT2D, RB1, MAP3K1, NF1, PRKCG, APC, KRAS, SMO, TP53

Column: JNE-38-e70296-s006.xlsx-9075-Gene_refGene
Genes (12): KMT2D, NF1, KMT2C, YWHAZ, ATRX, TP53, SLIT2, PTPN11, PRDM9, PDGFRA, RUNX1, RB1

Column: JNE-38-e70296-s006.xlsx-9087-Gene_refGene
Genes (23): ZNF217, CARD11, FANCD2, PIK3CG, KMT2D, MAP3K5, DICER1, CCND1, FOXO1, TSC2, NOTCH1, SMARCA4, MAPK7, CDK6, ARID1A, APC, KMT2A, BRCA2, SMURF1, FBXO11, KRAS, AMER1, ERCC4

Column: JNE-38-e70296-s006.xlsx-9105-Gene_refGene
Genes (58): DDX11, SMO, MYO5B, FGFR2, DDR2, MED12L, BCL11A, PTCH1, NSD3, ERBB2, BCL2L2, ALK, PAK3, MAP3K1, GRB7, BLM, KMT2C, ROS1, SMARCA4, ASXL1, MAP4K4, INSR, CHD1, KIT, IKBKE, ABL1, WSB1, FLT1, EPHA5, MITF, AMER1, ERCC3, SETD2, NFE2L2, KMT2D, KRAS, MUTYH, SHC1, TRAF2, APC, BRCA1, ERBB4, ACVR2A, TP53, NOTCH3, NOTCH4, EP400, BCOR, PRDM1, CIC, SLIT2, MED12, ESR1, RUNX1, ARID1A, ATM, ATRX, NF1

Column: JNE-38-e70296-s006.xlsx-9121-Gene_refGene
Genes (12): BPTF, NBN, EPHB1, FLT4, JAK3, ERBB2, KMT2C, RARA, TP53, FGFR3, MED12, IGF1R

Column: JNE-38-e70296-s006.xlsx-10007-Gene_refGene
Genes (23): NCOA3, IGF2R, KDM5A, TP53, ERBB4, HSP90AB1, BCOR, MAP3K5, PALB2, SETD2, APC, MAP2K5, KIT, NRAS, SMARCA4, FANCD2, ACVR2A, RICTOR, PREX2, FOXO1, FANCA, DDX11, KMT2A

Column: JNE-38-e70296-s006.xlsx-10008-Gene_refGene
Genes (9): MEN1, FBXW7, MTOR, ARID2, ERCC2, KRAS, APC, TP63, CDH2

Column: JNE-38-e70296-s006.xlsx-10020-Gene_refGene
Genes (7): BCOR, PRDM9, KRAS, NF1, CDH1, NSD3, RB1

Column: JNE-38-e70296-s006.xlsx-11003-Gene_refGene
Genes (28): VEGFA, TP53, MAP3K6, CIC, KDM6A, EMSY, BAP1, TSC2, CDC6, STK11, MAP3K9, IGF2R, EEF1A2, FBXO11, TP63, XPC, KRAS, MED12L, GRID1, HNF1A, SRC, KMT2D, EPHA6, H3C2, APC, DNMT3A, MLH1, AXIN1

Column: JNE-38-e70296-s006.xlsx-11004-Gene_refGene
Genes (12): TP53, ROBO2, KMT2C, CKS1B, INHBA, SMAD4, MAP3K5, BCL2, IKBKE, PIK3CA, KRAS, KDM5A

Column: JNE-38-e70296-s006.xlsx-11005-Gene_refGene
Genes (79): MTOR, IKBKE, RB1, MED13, ROS1, PDGFRA, BRCA1, CHD1, PBRM1, KMT2D, MYC, CDH5, ERBB4, FLT1, PALB2, RICTOR, BCL2A1, ALK, MAP3K9, MAP2K7, EZH2, AR, MITF, ESR1, ATR, EPHA5, BRAF, NCOA3, EPHB1, IGF1R, WSB1, BPTF, MSH6, FAS, SMAD4, NCOA2, SHC1, XPC, ERBB3, CDK8, FLT4, MYO5B, MED12L, NTRK3, DDX11, IGF2R, MAP4K3, MAPK1, CRKL, E2F3, EMSY, BLM, PIK3CG, PTPN11, SMARCA4, MDM2, MED12, EP300, FBXO11, PIK3R2, APC, TGFBR2, TOP1, KDM5C, ARID1B, ARAF, BUB1B, PTP4A3, NSD3, KEAP1, COL22A1, CARD11, SOX9, TP63, CBL, ROBO1, NTRK2, PIK3CA, USP9X

Column: JNE-38-e70296-s006.xlsx-11020-Gene_refGene
Genes (72): SMARCA4, PDGFRA, NOTCH3, MAP3K12, PLCG1, BRCA2, MST1, AXIN1, KDM5C, SMURF1, ATRX, CREBBP, EPHA3, PTCH1, MAP3K2, MED12L, RET, ALK, CHD1, ERCC5, MED12, BPTF, NBN, ROBO2, FOXP4, MYB, CDH2, FOXL2, ACVR2A, GATA3, SUFU, CIC, AR, KMT2C, KDM5A, RUNX1, MAP4K4, EPHB1, PIK3C3, CASP8, CTNNB1, XPO1, MAP3K1, IGF2R, CDH20, BRAF, ARID1A, ESR1, KMT2A, EP300, NFE2L2, EZH2, PAX9, ASXL1, HSP90AA1, TP73, FBXO11, TGFBR2, DYRK1B, AMER1, NTRK1, NF1, TP53, IGF1R, CDK12, MYO3A, MAP3K5, STK11, ROS1, MSH6, KMT2D, MET

Column: JNE-38-e70296-s006.xlsx-11024-Gene_refGene
Genes (6): RNF43, ADGRA2, BRAF, SMAD4, HNF1A, AURKA

Column: JNE-38-e70296-s006.xlsx-12003-Gene_refGene
Genes (9): TP53, PIK3CG, HNF1A, ERBB3, KMT2C, CTNNB1, GNA11, MAP3K12, EPHA5

Column: JNE-38-e70296-s006.xlsx-12011-Gene_refGene
Genes (17): NCOA2, ALK, CDH2, MAFA, FGFR3, BCOR, FLT1, PIK3CA, ATM, TP53, RPTOR, RET, MED12, GATA3, PTPN11, BRAF, MET

Column: JNE-38-e70296-s006.xlsx-13001-Gene_refGene
Genes (8): SMAD4, TERT, KRAS, HNF1A, MAP3K6, MAP3K1, SMARCA4, ATM

Column: JNE-38-e70296-s006.xlsx-13008-Gene_refGene
Genes (17): NOTCH3, KMT2A, APC, DDX11, ATM, DICER1, PIK3C3, MTOR, INSR, NBN, NOTCH1, BRAF, HOXA3, KMT2C, ERCC4, EPHA6, PPP2R1A

Column: JNE-38-e70296-s006.xlsx-13009-Gene_refGene
Genes (131): TERT, JAK3, NF2, MED12L, PBRM1, EP400, GNAQ, CDH5, BCOR, EP300, MAP2K7, SUFU, BPTF, SLIT2, CDC6, MAP2K4, NRAS, SMO, AKT2, RPTOR, ALK, GATA6, CDK12, ARID1A, FBXW7, PIK3R2, EEF1A2, EPHB1, DDX11, MSH6, TSC2, RNF43, CTNNB1, SMAD2, INSR, BRIP1, CHD1, PDGFRB, EPHA5, ATM, GATA2, MAP4K4, SMURF1, TBX3, MRE11, BUB1B, TGFBR2, NOTCH2, APC, DAXX, MUTYH, DICER1, CDH2, FANCE, NBN, MAP3K1, FGFR2, CCND1, CARD11, MYCL, SETD2, NOTCH1, MTOR, ATR, TP53, KEAP1, MED12, SOX9, ROBO1, EMSY, KMT2D, FLT3, NOTCH3, ARID1B, BRAF, PTCH1, MAP3K2, HSP90AA1, ASXL1, MAP3K9, NF1, FLT4, MAP3K4, ERCC4, EPHA6, MYO5B, IGF1R, IGF2R, GABRG1, CIC, ATRX, KDM5A, KAT6B, PHGDH, MAP3K14, ADGRA2, BRCA2, NCOA2, GRID1, GATA3, LTK, MAP3K11, ABL2, NOTCH4, CREBBP, KMT2C, KIT, SMARCA4, MEN1, ERCC3, PRG4, ACVR2A, HOXA3, MRAS, SRC, CHEK1, MAP3K3, PAX9, MYO3A, YWHAZ, PRKCI, PIK3CA, KDR, HNF1A, BLM, BRCA1, NTRK1, COL22A1, GAB2, OR5L1, PALB2
